Paper: PMC2263127 (part 7 of 9)
Source: Rummagene, which extracts columns of genes from supplementary tables. Genes are given as human symbols even where the study used another organism, and not in the table's order.

Column: pone.0001816.s001.xls-Bild_down_Bild-Symbol
Genes (1685): AASDH, AASS, ABCA1, ABCA12, ABCA5, ABCC10, ABCC5, ABCD3, ABCE1, ABCG1, ABI1, ABI2, ABL1, ABRAXAS2, ACACA, ACAD8, ACAP3, ACAT2, ACER3, ACKR3, ACLY, ACSL3, ACSL4, ACTL6A, ACTR1A, ADAM10, ADAMTS6, ADAP1, ADAT2, ADCY7, ADD3, ADGRE2, ADNP, ADRB2, ADSS2, AFAP1, AFF1, AFF4, AFG2B, AGAP4, AGFG1, AGGF1, AGK, AGO2, AGPS, AHCTF1, AHCYL1, AHNAK, AIDA, AJUBA, AK2, AK3, AKAP1, AKAP11, AKAP13, AKAP9, AKIRIN1, AKTIP, ALAS1, ALDH1A3, ALDH3A2, ALDH9A1, ALG13, ALYREF, AMD1, AMFR, AMMECR1, AMT, ANAPC1, ANAPC5, ANGEL2, ANK3, ANKFY1, ANKHD1, ANKIB1, ANKRA2, ANKRD10, ANKRD11, ANKRD12, ANKRD17, ANKRD28, ANKRD40, ANO6, ANXA1, AP1G1, AP3B1, AP3D1, AP5M1, APC, APEH, APIP, APLP2, APPL1, APPL2, AREG, AREL1, ARFGEF1, ARFGEF2, ARHGAP18, ARHGAP29, ARHGAP35, ARHGEF10, ARHGEF12, ARHGEF18, ARHGEF2, ARHGEF28, ARHGEF7, ARID1A, ARID1B, ARID2, ARIH1, ARIH2, ARK2N, ARL4C, ARL5A, ARMC1, ARMC8, ARMC9, ARMCX3, ARNT, ARPC2, ARPP19, ARRDC4, ARSJ, ASAP1, ASAP2, ASB1, ASB3, ASCC3, ASH1L, ASPM, ASXL1, ATAD2, ATG2B, ATG5, ATL2, ATOSA, ATP10D, ATP11A, ATP13A3, ATP2A2, ATP2B1, ATP2B4, ATP5F1C, ATP6V1A, ATP6V1B2, ATP6V1C1, ATP9B, ATRX, ATXN7, AUH, AVL9, AXIN1, AZI2, B3GALT6, B4GALT1, B4GALT6, BACE1, BACH1, BAG2, BAIAP2L1, BAP1, BAZ1A, BAZ2A, BAZ2B, BBX, BCAR3, BCL10, BCL2L1, BCL9L, BCLAF1, BICC1, BIRC6, BKGD, BLOC1S4, BLTP3A, BLZF1, BMAL1, BMAL2, BMPR2, BNC1, BNIP3L, BPTF, BRAT1, BRD10, BRD2, BRD4, BRD7, BRWD3, BTAF1, BTBD3, BTF3L4, BUB3, C6orf141, C6orf62, C8orf76, C9orf72, CA12, CAB39, CACUL1, CAD, CALD1, CALM1, CALU, CAMK2G, CAMSAP2, CAMTA2, CAND1, CANT1, CAP2, CAPN15, CAPN2, CAPN3, CAPN7, CAPRIN2, CAPZA1, CARD8, CASKIN2, CASP14, CAST, CBL, CBLB, CBX3, CBX5, CC2D1A, CCAR1, CCDC186, CCDC50, CCDC88A, CCN1, CCN4, CCNG1, CCNG2, CCNL1, CCNT2, CCNY, CCT2, CD274, CD44, CD47, CD58, CDC16, CDC42, CDC42BPA, CDC42SE2, CDH11, CDK12, CDK14, CDK17, CELF1, CELSR1, CENPV, CEP170, CEP295, CEP43, CERT1, CFL2, CFLAR, CGGBP1, CGN, CHCHD5, CHD1, CHD4, CHD9, CHERP, CHFR, CHIC2, CHST11, CHST15, CHTOP, CHURC1, CKAP4, CLASP1, CLASP2, CLCA2, CLCN4, CLCN5, CLIP1, CLK1, CLOCK, CMIP, CNOT4, CNOT7, CNOT9, CNPY2, CNTN1, CNTNAP3, COG5, COG6, COL12A1, COL13A1, COL22A1, COL4A1, COL4A2, COL4A5, COL4A6, COL5A2, COL8A2, COMMD10, COMMD2, COMMD6, COPB1, COPG2, COPS8, COQ7, CORO1B, CORO1C, COX5A, COX6A1, CPD, CPEB4, CPN2, CPNE3, CPSF6, CRAMP1, CRBN, CREB1, CREB5, CREBBP, CREBZF, CRIM1, CRLF3, CRLS1, CRY1, CRYZL1, CSAD, CSNK1A1, CSNK1G1, CSNK2A1, CSTF3, CTBP2, CTNNA1, CTNNB1, CTNND1, CTSK, CTTN, CUTC, CWC27, CXCL2, CXorf38, CYFIP1, CYGB, CYLD, CYP1A2, CYP27B1, DAAM1, DAB2, DAPP1, DARS1, DCAF7, DCAF8, DCBLD2, DDX11, DDX17, DDX39A, DDX42, DELE1, DENND1B, DENND4B, DENND4C, DESI2, DHRS1, DHX30, DHX36, DHX8, DIAPH1, DICER1, DIDO1, DIMT1, DIP2A, DKK3, DLG1, DLG5, DMAC1, DMTF1, DMXL2, DNAAF9, DNAH10, DNAJB6, DNAJC16, DNAJC21, DNAJC8, DNM1L, DNMT1, DOCK5, DOCK7, DOCK9, DOP1A, DPH6, DPYD, DST, DTWD1, DTYMK, DUSP16, DUSP18, DUSP3, DUSP4, DUSP5, DUSP6, DUT, DYNC1H1, DYNC1LI2, DYRK2, EDEM3, EDNRA, EDRF1, EFHC1, EFNB2, EFTUD2, EGFR, EHD3, EHMT1, EIF1AX, EIF2AK3, EIF2B1, EIF2S3, EIF3B, EIF3M, EIF4A1, EIF4A2, EIF4E2, EIF4G1, EIF5, EIF5B, ELF1, ELK3, ELL2, ELOA, ELP1, EMC1, EMG1, EML4, EMP1, ENAH, ENO1, ENOSF1, ENTPD7, ENTR1, EP300, EP400, EPAS1, EPC1, EPG5, EPHA2, EPHA4, EPHA6, EPM2AIP1, EPPK1, EPRS1, ERAP1, ERAP2, ERBIN, ERC1, ERCC1, EREG, ERMP1, ESRRA, ETFDH, ETNK1, ETS1, ETS2, EVC, EVI5, EWSR1, EXD2, EXOC1, EXOC5, EXOSC6, EXOSC7, EXTL2, EZH1, EZH2, EZR, F2R, FAM120A, FAM13A, FAM168A, FAM8A1, FAM91A1, FANCA, FANCG, FAR1, FARSB, FASN, FASTKD2, FAXDC2, FBN1, FBN2, FBXL5, FBXO11, FBXO3, FBXO38, FBXO6, FBXO7, FBXO9, FBXW7, FERMT1, FEZ1, FEZ2, FGD4, FGD6, FGF2, FHL1, FJX1, FKBP15, FKBP1A, FKRP, FKTN, FMNL2, FN1, FNDC3B, FOXM1, FOXO3, FOXP1, FRAS1, FRS2, FRYL, FST, FTSJ1, FYRD1, FYTTD1, G0S2, GAB1, GABPB2, GALNT2, GALNT6, GAPVD1, GAREM1, GART, GAS2L1, GATAD1, GATAD2A, GATAD2B, GCC2, GCLC, GCLM, GGA1, GGA3, GGCT, GGCX, GGNBP2, GJC1, GLG1, GLS, GLUD1, GLYR1, GMCL2, GMFB, GNA11, GNA13, GNAS, GNG12, GNG5, GOLGA2, GOLGA4, GOLGA6A, GON4L, GORAB, GORASP1, GOSR2, GPALPP1, GPATCH2, GPATCH2L, GPD2, GRAMD2A, GRB10, GRIA3, GRID1, GSDME, GSE1, GSK3B, GSPT1, GTF2H2, GTF3A, GTF3C4, H2AZ2, H2BC21, HADHA, HAUS3, HBEGF, HDHD2, HDLBP, HEATR1, HECTD1, HEG1, HELZ, HEMK1, HERC1, HERC4, HFE, HGS, HINT1, HIPK2, HIPK3, HIVEP1, HMGA2, HMGCR, HMGN4, HNRNPK, HNRNPL, HNRNPU, HOMER1, HOXA7, HP1BP3, HPS1, HPS5, HR, HSP90AA1, HSP90AB1, HSPA1A, HSPA1B, HSPA6, HSPA8, HSPH1, HTATIP2, HTRA2, HTRA4, HYCC1, IARS1, IARS2, ICAM1, ICE2, IDI1, IER5, IFI16, IFNAR1, IGF1R, IGF2BP2, IGF2R, IKBKB, IL1A, IL1B, IL6, IL6R, IL6ST, ILF3, IMMP2L, INCENP, INF2, INO80, INO80C, INPP4A, INPP5B, INSIG1, INTS11, INTS2, INTS6L, INTS7, INVS, IP6K2, IPO5, IPO7, IPO8, IQGAP1, IRF2, IRF2BP2, ISCU, ISG20L2, ITCH, ITGA6, ITGB6, ITPRID2, ITSN1, JAG1, JAK1, JAZF1, JMJD1C, JUN, KANK1, KAT5, KATNBL1, KBTBD2, KCTD12, KDM2A, KDM3B, KDM4A, KDM4B, KDM5B, KDM5C, KHDRBS1, KHNYN, KIAA0753, KIAA1191, KIAA1217, KIF13A, KIF15, KIF1B, KIF21A, KIF5B, KIFAP3, KIRREL1, KIZ, KLC1, KLC2, KLF3, KLF6, KLF7, KLF8, KLHL29, KLHL42, KLHL8, KMT2A, KMT2C, KMT2E, KMT5B, KNTC1, KPNB1, KRABD4, KRAS, KRIT1, KRR1, KRTAP10-12, KRTCAP3, LAMA3, LAMB3, LAMC2, LAMTOR3, LARP4, LARP4B, LARS1, LARS2, LATS1, LATS2, LCOR, LCORL, LDLR, LEPR, LGALS3, LGALS8, LIF, LIMA1, LINS1, LIPG, LMO3, LNPEP, LOXL1, LPAR6, LPIN1, LPP, LPXN, LRATD2, LRBA, LRCH3, LRIG3, LRP8, LRPPRC, LRRC37A, LRRC43, LRRFIP1, LSM5, LSS, LTV1, LUC7L, LUC7L3, LUZP1, LY75, LYAR, LYRM2, MACROH2A1, MAEA, MAFF, MAGI1, MALT1, MAN1A2, MAN2A1, MAP3K2, MAP3K20, MAP3K4, MAP3K7, MAP4, MAP4K5, MAPK1, MAPK9, MAPKAP1, MAPKBP1, MARK3, MAST4, MAU2, MAX, MBD1, MBD4, MBNL2, MCAM, MCC, MCCC2, MCL1, MCM3AP, MCMBP, MCOLN3, MCTP2, MDH1, MDM4, ME1, MEAK7, MECP2, MED13, MED13L, MED21, MED23, MED31, MED6, MEF2A, MEMO1, MET, METTL3, MFAP2, MFF, MFN1, MFN2, MGAT4A, MGME1, MGST1, MGST3, MIB1, MICAL2, MICALL1, MICALL2, MICU2, MIER1, MINDY2, MIS18BP1, MKLN1, MKNK1, MKRN1, MLH1, MLLT10, MLPH, MLXIP, MMP9, MOB4, MORC3, MORF4L2, MOSMO, MOSPD2, MPHOSPH6, MPHOSPH8, MPHOSPH9, MPRIP, MR1, MRPL35, MRPL43, MRPS6, MRTFB, MSANTD3, MSRB2, MST1R, MT1F, MT1G, MTAP, MTHFD1L, MTHFR, MTMR1, MTMR12, MTMR3, MTMR9, MTO1, MTPAP, MTR, MTX3, MYC, MYCBP2, MYD88, MYH10, MYO10, MYO1B, MYO1C, MYO5A, MYO6, MYOF, MYSM1, MYT1, N4BP1, NAA15, NAA16, NAA35, NAB1, NACA, NADK, NAMPT, NAP1L1, NBEAL1, NBN, NBPF1, NBPF12, NCAPD3, NCAPG2, NCBP3, NCOA3, NCOR1, NDUFA6, NEDD1, NEDD4, NEDD4L, NEDD9, NEK1, NEK7, NELFA, NELFCD, NEMF, NET1, NEXN, NF1, NFATC2IP, NFIB, NFIC, NFKB1, NFKB2, NFKBIZ, NFRKB, NFX1, NFYA, NGDN, NID2, NIPBL, NIPSNAP2, NKTR, NLK, NLRP1, NLRP2, NME7, NOC2L, NOD1, NOL8, NOM1, NOTCH2, NOX1, NPC1, NPEPPS, NPHP3, NR1D1, NR2C2, NR3C1, NRAS, NRDC, NRG1, NRP1, NSD2, NSD3, NSFL1C, NSMCE4A, NSUN6, NT5C1B, NT5E, NTF4, NUAK1, NUDCD2, NUDT4, NUMB, NUP153, NUP160, NUP205, NUP35, NUP58, NUTF2, OAZ1, OBSL1, ODC1, OGA, OGT, OMA1, OSBP2, OSBPL10, OSBPL3, OSBPL8, OTUD4, OTUD7B, OXR1, OXSR1, PABPC4, PABPN1, PAFAH1B1, PAK2, PANK3, PAPOLA, PARD3, PARD6G, PARG, PARVA, PARVB, PATJ, PAXBP1, PBRM1, PCDHGC3, PCM1, PCNT, PCNX2, PCNX4, PDCD1LG2, PDCD2, PDCD5, PDCD6IP, PDE4DIP, PDK1, PDPK1, PDPR, PDZD2, PER1, PER3, PGAP1, PGBD3, PGK1, PHACTR2, PHC2, PHF10, PHF11, PHF20L1, PHF21A, PHKA2, PHKB, PIAS1, PICALM, PIGG, PIGL, PIK3C2A, PIK3R3, PIP5K1A, PITPNB, PKN2, PKP4, PLAGL1, PLEKHA1, PLEKHB2, PLEKHF2, PLEKHG3, PLSCR1, PLXNA2, PMPCA, PMPCB, PNISR, PNMA2, PNN, PNPT1, PNRC1, POFUT4, POGK, POLH, POLK, POLR3E, POP1, POP5, PPHLN1, PPIG, PPIL3, PPP1R10, PPP1R13L, PPP2R1B, PPP2R3A, PPP2R5E, PPP3CA, PPP3CB, PPP4R1, PPP6R3, PPTC7, PRDM1, PRDM10, PRDM15, PREP, PRICKLE1, PRICKLE2, PRKAA1, PRKAB2, PRKAG1, PRKAG2, PRKAR1A, PRKCA, PRKCI, PRKD3, PRKDC, PRKRA, PRMT2, PROM1, PROM2, PRP4K, PRPF38B, PRPF39, PRPF40A, PRPF6, PRPS2, PRRC2B, PRRC2C, PRSS33, PSD3, PSMA3, PSMD1, PSMD7, PSME4, PTAR1, PTBP2, PTBP3, PTGER4, PTGFRN, PTGS1, PTGS2, PTHLH, PTK2, PTP4A1, PTPN1, PTPN11, PTPN12, PTPN13, PTPN21, PTPN3, PTPN4, PTPRE, PTPRG, PTPRM, PTS, PUM1, PUM2, PUM3, PURB, PWP1, PXK, PYGL, PYGO2, QKI, RAB11FIP1, RAB11FIP2, RAB28, RAB33B, RAB34, RAB3GAP1, RAB3GAP2, RABEP1, RABGAP1, RABGAP1L, RABGGTB, RABL6, RAC1, RACGAP1, RAD17, RAD51C, RAI1, RALA, RALGAPA1, RALGAPB, RANBP2, RANBP9, RAP1A, RAP1GAP2, RAPGEF2, RAPGEF6, RAPH1, RASA1, RASA2, RASAL2, RASSF6, RB1CC1, RBL2, RBM17, RBM25, RBM26, RBM27, RBM39, RBM4B, RBMS1, RBMS2, RBMS3, RCAN1, RCCD1, RCHY1, RDH10, RECQL, REL, RELCH, RERE, REV1, REV3L, REXO2, RFC3, RFC5, RFX7, RFXAP, RGL1, RGS12, RIMKLB, RINT1, RIOK3, RIPK2, RIT1, RLIM, RMC1, RMND1, RNF144B, RNF19A, RNF213, RNF217, RNGTT, RNPC3, RO60, ROCK2, RPAP2, RPL17, RPL30, RPL37A, RPRD1A, RPRD1B, RPS14, RPS24, RPS6, RPS6KA2, RPS7, RRAS2, RRM2, RRP36, RSF1, RSRP1, RTN4, RUFY2, RUFY3, RUVBL2, RYBP, S100A3, SACM1L, SACS, SAE1, SAMD4A, SAP30L, SART3, SASH1, SAT1, SAV1, SCAF11, SCAF4, SCAF8, SCAPER, SCFD1, SCG5, SCML1, SCRIB, SDAD1, SDR39U1, SEC16A, SEC22C, SEC23A, SEC23B, SEC23IP, SEC24B, SEC61B, SECISBP2, SEH1L, SELL, SEMA3C, SENP2, SERBP1, SERPINE1, SESN2, SET, SETBP1, SETD2, SETX, SEZ6L2, SF1, SF3B1, SF3B6, SFRP1, SFSWAP, SFT2D1, SFXN1, SFXN3, SGO2, SH3RF1, SH3TC1, SHANK2, SHROOM3, SIAE, SIN3B, SKI, SKIC3, SKIC8, SLC11A2, SLC12A2, SLC12A6, SLC16A1, SLC16A14, SLC18A2, SLC20A1, SLC22A15, SLC22A23, SLC22A4, SLC23A2, SLC25A36, SLC25A37, SLC25A40, SLC25A51, SLC26A2, SLC26A7, SLC2A1, SLC30A7, SLC39A10, SLC39A14, SLC41A1, SLC4A7, SLC6A14, SLC6A4, SLC7A6, SLITRK6, SLK, SLTM, SMAD2, SMAD4, SMAD5, SMARCA1, SMARCA4, SMARCAD1, SMARCC1, SMC3, SMC5, SMCHD1, SMG1, SMOC1, SMTN, SMUG1, SMURF1, SMURF2, SNAI2, SNAP23, SNAPC3, SND1, SNRNP200, SNRPA1, SNTB2, SNX1, SNX13, SNX17, SNX27, SOCS4, SOCS6, SON, SORL1, SOS1, SP1, SPAG1, SPAG9, SPART, SPATS2, SPATS2L, SPCS3, SPEN, SPG7, SPIDR, SPIRE1, SPON1, SPPL2B, SPRED1, SPRED2, SPRY2, SPRY4, SPTB, SREBF1, SREK1, SREK1IP1, SRGAP1, SRP72, SRPK1, SRPX, SRRM1, SRSF1, SRSF10, SRSF11, SRSF2, SRSF6, SRSF7, SSBP1, SSH1, SSH2, SSH3, ST3GAL5, STAG2, STAMBP, STARD13, STAU1, STK10, STK11IP, STK17A, STK17B, STK24, STK25, STK4, STOML1, STON2, STRIP1, STRN, STRN3, STX12, STX16, STX17, STX3, STX6, STXBP3, STXBP5, SUGP2, SUGT1, SULT1E1, SUN1, SUPT16H, SUPT7L, SUZ12, SYNC, SYNCRIP, SYNE1, SYNE2, SYNJ2, SYNJ2BP, SYTL2, TAB3, TACC3, TAF15, TAF1D, TAF4B, TANC2, TAOK3, TBC1D22A, TBC1D25, TBC1D2B, TBC1D4, TBCD, TBK1, TBL1XR1, TBX3, TCAIM, TCERG1, TCF7L2, TECPR2, TEFM, TENT4B, TEP1, TEX10, TFAP2A, TFCP2, TGOLN2, THAP12, THAP6, THBS1, THBS2, THOC2, THRAP3, THSD1, THUMPD2, TIA1, TIGD2, TJP2, TLK1, TLK2, TM2D1, TMCC1, TMEM126B, TMEM131L, TMEM201, TMEM40, TMEM43, TMEM80, TMEM87B, TNC, TNFAIP2, TNFAIP3, TNFRSF10A, TNFRSF10B, TNKS, TNKS2, TNRC6A, TNS3, TOM1L1, TOMM34, TOP1, TOP2A, TOPBP1, TP63, TPCN1, TPD52, TPM1, TPP2, TPR, TRA2A, TRAK1, TRAPPC8, TRIM14, TRIM2, TRIM22, TRIM32, TRIM38, TRIM39, TRIM44, TRIM59, TRIM74, TRIO, TRIOBP, TRIP12, TRMT11, TRNT1, TRPM7, TRPS1, TRRAP, TSC22D1, TSC22D2, TSEN15, TSEN2, TSEN34, TSPYL4, TTC14, TTC17, TTC3, TTF2, TTL, TTPAL, TUBE1, TUG1, TUT4, TUT7, TXLNG, TXNRD1, TXNRD3, TYMS, U2AF1, U2AF2, U2SURP, UAP1, UBA3, UBAP1, UBE2B, UBE2D3, UBE2H, UBE2Q2, UBE2W, UBE3A, UBE3C, UBN1, UBR1, UBR3, UBR5, UBXN8, UCHL5, UEVLD, UFM1, UGCG, UGP2, UHRF2, UPF1, UPF3A, URB1, URB2, URI1, USF3, USO1, USP1, USP10, USP11, USP14, USP15, USP16, USP21, USP24, USP25, USP31, USP32, USP33, USP34, USP4, USP40, USP47, USP53, USP6, USP7, USP9X, USPL1, UTRN, UVSSA, VAMP4, VCAN, VCP, VCPKMT, VDR, VEGFA, VEZF1, VEZT, VPS13A, VPS13B, VPS13D, VPS33B, VPS35, VPS36, VPS37C, WAC, WASHC2A, WASHC2C, WASHC4, WDFY1, WDFY2, WDFY3, WDR19, WDR20, WDR27, WDR37, WDR48, WDR59, WDR73, WDR77, WEE1, WRAP53, WSB1, WWC1, WWC2, WWP1, XBP1, XDH, XIAP, XPNPEP1, XPO7, XRCC3, XRCC5, YAP1, YEATS2, YIPF5, YME1L1, YTHDC1, YTHDC2, YWHAB, YY1, ZBTB1, ZBTB20, ZBTB35, ZBTB38, ZBTB43, ZBTB44, ZC3H11A, ZC3H12C, ZC3H4, ZC3H7B, ZDHHC21, ZFAND1, ZFP36L1, ZFR, ZFX, ZKSCAN1, ZMYM4, ZMYND11, ZMYND8, ZNF106, ZNF146, ZNF148, ZNF195, ZNF202, ZNF207, ZNF211, ZNF215, ZNF22, ZNF236, ZNF24, ZNF274, ZNF275, ZNF281, ZNF292, ZNF3, ZNF300, ZNF319, ZNF331, ZNF398, ZNF451, ZNF462, ZNF512, ZNF514, ZNF518A, ZNF532, ZNF561, ZNF567, ZNF573, ZNF586, ZNF592, ZNF598, ZNF638, ZNF644, ZNF654, ZNF655, ZNF665, ZNF83, ZNG1B, ZNHIT6, ZRANB1, ZRANB2, ZSWIM6, ZUP1, ZWINT, ZXDC, ZZEF1, ZZZ3

Column: pone.0001816.s001.xls-Src_down_Bild-Symbol
Genes (1772): AASS, ABAT, ABCA1, ABCA12, ABCA5, ABCC10, ABCC5, ABCD3, ABCE1, ABHD17B, ABHD3, ABI1, ABI2, ABL1, ABRAXAS2, ACACA, ACAD8, ACAD9, ACAP3, ACAT2, ACER3, ACKR3, ACLY, ACO1, ACOT9, ACOX3, ACSL4, ACTL6A, ACTR3, ADARB1, ADAT2, ADD3, ADGRL2, ADNP, AFF1, AFF4, AFG2B, AFG3L2, AGAP4, AGFG1, AGL, AGO2, AHCTF1, AHNAK, AK2, AK3, AKAP11, AKAP12, AKAP13, ALCAM, ALDH7A1, ALDH9A1, ALG13, ALG6, ALX3, AMD1, AMFR, AMMECR1, ANAPC1, ANAPC4, ANAPC5, ANGEL2, ANGPTL6, ANK3, ANKFY1, ANKH, ANKHD1, ANKIB1, ANKLE2, ANKRD10, ANKRD11, ANKRD12, ANKRD17, ANLN, ANO1, ANOS1, ANXA4, AP1AR, AP1G1, AP4E1, AP5M1, APBB2, APIP, APPBP2, APPL1, ARAP2, AREL1, ARF3, ARFGEF1, ARFGEF2, ARHGAP12, ARHGAP18, ARHGAP8, ARHGEF10, ARHGEF12, ARHGEF28, ARHGEF3, ARHGEF5, ARHGEF7, ARID1A, ARID1B, ARID4B, ARIH1, ARK2N, ARL5A, ARMC8, ARSJ, ARTN, ASAP1, ASAP2, ASCC3, ASH1L, ASL, ASPM, ASXL1, ASXL2, ATAD1, ATAD2, ATF7IP, ATG14, ATL2, ATM, ATP10D, ATP11A, ATP11B, ATP11C, ATP13A3, ATP2B1, ATP2B4, ATP2C1, ATP5F1C, ATP5IF1, ATP6V0A1, ATP7B, ATP8B1, ATP8B2, ATP9B, ATR, ATRX, ATXN1L, ATXN7, AUTS2, AVL9, B3GALT6, BAIAP2L1, BARD1, BAZ1A, BAZ2A, BAZ2B, BBX, BCAR3, BCL11A, BCL9L, BCLAF1, BCLAF3, BDP1, BHLHE41, BICD2, BIRC6, BLTP1, BLTP2, BMAL1, BMP2, BMP2K, BMPR2, BNC1, BNIP2, BPNT2, BPTF, BRAF, BRCA2, BRD7, BRIP1, BTAF1, BTG2, C11orf24, C18orf54, C1RL, C2CD5, C6orf141, C6orf62, CA12, CABIN1, CALM1, CAND1, CANT1, CAP2, CAPN3, CAPRIN1, CAPRIN2, CAPZA1, CARD8, CASP1, CASP8AP2, CAST, CAT, CBFA2T2, CBL, CBR4, CBX3, CCAR1, CCDC14, CCDC186, CCDC191, CCDC50, CCDC88A, CCNB1, CCNE2, CCNL1, CCNT2, CCNY, CCT2, CD109, CD200, CD274, CD44, CD47, CD58, CDC16, CDC42, CDC42SE2, CDC50A, CDC7, CDC73, CDCA7, CDCA8, CDH11, CDK17, CDKN2B, CELF1, CELSR1, CELSR2, CENATAC, CENPK, CEP170, CEP41, CEP44, CEP55, CEP68, CFLAR, CHD1, CHD1L, CHD2, CHD4, CHD6, CHD7, CHD8, CHD9, CHERP, CHFR, CHORDC1, CHST15, CHST2, CHSY1, CHTOP, CHUK, CIAO1, CIAPIN1, CLASP2, CLCA2, CLCN5, CLINT1, CLK1, CMIP, CNOT4, CNOT7, CNOT8, CNPY2, CNTN1, CNTNAP3, COCH, COL12A1, COL13A1, COL22A1, COL4A5, COL4A6, COL5A2, COL8A1, COL8A2, COQ3, COX20, CPA4, CPEB2, CPEB4, CPNE1, CPNE2, CPNE3, CPNE8, CPSF6, CRBN, CREB1, CREB5, CREBBP, CREBZF, CRLF3, CRLS1, CRYZL1, CSAD, CSGALNACT2, CSNK1A1, CSNK1E, CSNK1G2, CSNK1G3, CSPP1, CSRNP2, CSTF3, CTBP2, CTNNB1, CTNND1, CTSC, CWF19L1, CXCL1, CXCL5, CXCL8, CYLD, CYP27B1, CYP51A1, DAB2, DAPP1, DCAF8, DCBLD1, DCBLD2, DCUN1D4, DDX11, DDX17, DDX24, DDX39A, DDX42, DDX46, DDX6, DENND1B, DENND4B, DENND4C, DENR, DHCR7, DHFR, DHRS1, DHX15, DHX36, DICER1, DIDO1, DIMT1, DIP2A, DIS3, DLG1, DMAC2L, DMTF1, DMXL2, DNAAF9, DNAJB14, DNAJB6, DNAJC10, DNAJC11, DNAJC16, DNAJC2, DNAJC5, DNM1L, DNMT1, DOCK1, DOCK9, DONSON, DOP1A, DPY19L4, DPYD, DPYSL2, DST, DTL, DTWD1, DUS1L, DUSP18, DUSP22, DUSP4, DUT, DVL1, DYNC1H1, DYNC1LI2, DZIP1, EBP, ECHDC1, EDEM3, EDNRA, EDRF1, EFHC1, EFNB2, EFTUD2, EHD3, EHF, EHMT1, EID1, EID2, EIF1AX, EIF2AK3, EIF2B1, EIF3B, EIF3M, EIF4A2, EIF4E, EIF5B, ELF1, ELK3, ELL2, ELMO2, ELP1, EMP1, EMP2, EMP3, ENAH, ENC1, ENOSF1, ENTPD4, ENTR1, EP300, EP400, EPM2AIP1, EPPK1, EPS15, ERAP1, ERAP2, ERBB3, ERBIN, ERCC1, EREG, ERICH1, ERMARD, ERMP1, ESS2, ESYT1, ETNK1, ETS2, ETV5, ETV6, EWSR1, EXOC1, EXOC3, EXOC5, EXOG, EXOSC6, EXTL2, EZH1, F2RL1, FADS2, FAM120A, FAM13A, FAM13B, FAM168A, FAM199X, FAM76B, FAM8A1, FAM91A1, FANCG, FANCL, FAR1, FARSB, FASN, FASTKD2, FBN1, FBXL2, FBXL5, FBXO11, FBXO22, FBXO3, FBXO38, FBXO42, FBXO9, FBXW2, FDFT1, FDPS, FERMT1, FEZ2, FGD4, FGD6, FIRRM, FJX1, FKBP1A, FKTN, FLRT3, FMR1, FN1, FNDC3B, FOXJ3, FOXO1, FOXO3, FOXP1, FREM2, FRMD4B, FRMD8, FUBP1, FXR1, FYRD1, FYTTD1, FZD7, FZD8, GAB1, GABBR1, GABPB2, GAK, GALNT1, GALNT2, GART, GAS1, GAS2L1, GATA6, GATAD1, GATAD2A, GATAD2B, GBP1, GBP2, GCLM, GCN1, GCNT1, GFM1, GFOD1, GGCT, GGCX, GIT2, GJB2, GJB3, GJB6, GLIPR1, GLS, GLUD1, GLYR1, GNA11, GNAI3, GNAS, GNG12, GNPAT, GOLIM4, GOLM2, GORAB, GOT2, GPALPP1, GPATCH2, GPATCH2L, GPATCH8, GPBP1, GPBP1L1, GPM6B, GPSM1, GRAMD2B, GRHL2, GRIA3, GRK3, GRPEL2, GRTP1, GSDME, GSE1, GSK3B, GSPT1, GSTA4, GTF2A2, GTF2H1, GTF2H2, GTF2H3, GTF3A, GTF3C4, GTPBP4, GTSE1, GUCY1A1, H2AZ2, H2BC21, HACE1, HAUS6, HDHD2, HDLBP, HEATR1, HECTD1, HEG1, HERC1, HERC2, HERC4, HFE, HGS, HGSNAT, HIBCH, HINT1, HIPK2, HIPK3, HIRA, HIVEP1, HMCN1, HMGA2, HMGCR, HMGN4, HNRNPA1, HNRNPA3, HNRNPDL, HNRNPH1, HNRNPL, HNRNPR, HNRNPU, HOMER1, HOXA7, HOXB2, HOXC6, HP1BP3, HR, HS3ST2, HS3ST3A1, HSP90AA1, HSPA8, HSPH1, HTATIP2, HYCC1, IARS2, ICAM1, ICE1, IDH3A, IDS, IFIH1, IFNE, IGF1R, IGSF3, IKBKB, IKZF5, IL17D, IL1A, IL1RAP, IL6R, INO80, INO80C, INPP4A, INTS6L, INTS7, INTS8, IP6K2, IPO5, IPO7, IPO8, IQGAP1, IRAK1BP1, IREB2, IRF2, IRF2BP2, IRGQ, IRS1, IRX5, ISG20L2, ITGA2, ITGA5, ITGB5, ITGB6, ITGB8, ITGBL1, ITPK1, ITPR2, ITPRID2, ITSN1, JADE3, JARID2, JMJD1C, JPH3, KANK1, KATNBL1, KCNJ15, KCNK6, KCTD15, KCTD3, KDM1B, KDM2A, KDM3A, KDM3B, KDM4A, KDM4B, KDM4C, KDM5B, KHDC1, KHDRBS1, KHNYN, KIAA0232, KIAA1191, KIAA1217, KIF13A, KIF15, KIF1B, KIF21A, KIF3A, KIFC2, KIRREL1, KIZ, KLC1, KLF3, KLF4, KLF5, KLHL11, KLHL28, KLHL42, KLHL8, KMT2A, KMT2C, KMT2E, KMT5B, KNL1, KNTC1, KPNA1, KPNA2, KPNB1, KRAS, KRIT1, KRR1, KRT75, L1CAM, LACTB, LAMA3, LAMB1, LAMC2, LARP4, LARP4B, LARS1, LARS2, LATS1, LBR, LCOR, LCORL, LDLR, LEPR, LFNG, LIF, LIMD1, LINGO2, LINS1, LIPG, LMBR1, LMLN, LMNB1, LMO7, LNPEP, LNPK, LONRF1, LOXL1, LPAR6, LPGAT1, LPIN1, LRBA, LRCH3, LRIG1, LRIG2, LRIG3, LRP6, LRPPRC, LRRC37A, LRRFIP1, LSS, LTB4R, LTBP1, LTN1, LTV1, LUC7L, LUC7L2, LUC7L3, LUZP1, LY75, LYPLA1, LYRM2, MACF1, MAD2L1, MAF, MAFB, MAGI1, MAGI3, MALT1, MAMDC2, MAML1, MAN1A2, MAN2A1, MAN2C1, MAOA, MAP3K1, MAP3K12, MAP3K2, MAP3K20, MAP3K4, MAP4K3, MAP4K5, MAPK1IP1L, MAPKAP1, MARK3, MAST4, MATCAP2, MATN2, MATR3, MAU2, MAX, MBD1, MBD4, MBNL1, MBOAT2, MCAM, MCC, MCCC2, MCM4, MCM5, MCM6, MCOLN3, MDH1, MDM4, MED1, MED13, MED13L, MED14, MED23, MED24, MED26, MED31, MEF2A, MELK, MEMO1, MEST, MET, METAP1, METAP2, METTL3, MFAP5, MFF, MFHAS1, MFN1, MGA, MGAT4A, MGAT4B, MGST1, MIB1, MICA, MICAL2, MICU2, MID1, MIER1, MINDY2, MIPEP, MIS18BP1, MKLN1, MKNK1, MKRN1, MLH1, MLLT10, MLLT11, MLXIP, MMP10, MN1, MOB3B, MOB4, MOSMO, MOSPD1, MOSPD2, MPDZ, MPHOSPH10, MPHOSPH6, MPHOSPH8, MPRIP, MPZL2, MRE11, MREG, MRPS30, MRPS6, MRTFB, MSI2, MSMO1, MST1R, MT1F, MT1G, MTAP, MTHFR, MTMR1, MTMR11, MTMR12, MTMR3, MTMR9, MTO1, MTPAP, MTR, MTRR, MTSS1, MTURN, MYCBP2, MYD88, MYH10, MYO10, MYO1B, MYO5A, MYO6, MYORG, MYSM1, MYT1, N4BP1, N4BP2L2, NAA15, NAA16, NAA35, NAB1, NACA, NADK, NAMPT, NAP1L1, NAPB, NASP, NAV1, NBEAL1, NBN, NCAPD3, NCBP1, NCEH1, NCK1, NCOA3, NCOA7, NCOR1, NDE1, NEDD1, NEDD9, NEK1, NEK7, NELFA, NELFCD, NEMF, NET1, NEXN, NF1, NFAT5, NFATC2IP, NFIB, NFKB2, NHSL1, NID1, NID2, NIFK, NIN, NIPA2, NIPBL, NIPSNAP3A, NKTR, NLRP2, NNT, NOC2L, NOL4L, NOL8, NOM1, NPEPPS, NPHP3, NPL, NR2C2, NR2F2, NR3C1, NRDC, NRG1, NRIP1, NRP1, NRP2, NSD3, NSFL1C, NSUN2, NSUN6, NT5E, NUDT12, NUP153, NUP160, NUP205, NUP35, NUP42, NUP50, NUP54, NUP58, NUP98, NUSAP1, NXF1, OAT, OBSCN, OBSL1, ODF2, ODF2L, ODR4, OFD1, OGA, OGT, OLFML2A, OMA1, OPA1, OPN3, OSBPL10, OSBPL3, OSGEPL1, OTUD6B, OXCT1, PABPN1, PAFAH1B1, PAIP1, PALM2AKAP2, PAN3, PANK2, PANK3, PAPOLA, PARG, PARP4, PARVA, PATJ, PAWR, PAXBP1, PAXIP1, PBRM1, PCNT, PCNX4, PCSK6, PCYOX1, PDCD2, PDCD5, PDCD6IP, PDE4DIP, PDK1, PDLIM5, PDPK1, PDS5A, PDSS1, PDZD2, PELI1, PER1, PEX1, PEX5, PGAP1, PHACTR2, PHF10, PHF11, PHF14, PHF20L1, PHF3, PHF6, PHKA2, PHKB, PHLDA1, PHLDA2, PHLPP2, PIAS1, PIAS2, PICALM, PIGG, PIGM, PIGW, PIK3C2A, PIK3CA, PIK3R3, PIK3R4, PIKFYVE, PITPNB, PITRM1, PJA2, PKN2, PKP4, PLA2R1, PLAGL1, PLAT, PLAU, PLAUR, PLD1, PLEKHA1, PLEKHB2, PLEKHF2, PLEKHG3, PLEKHH1, PLOD2, PLXNA3, PM20D2, PMAIP1, PNISR, PNLIPRP3, PNN, PNPT1, POC1B, POFUT4, POGK, POGLUT1, POLG, POLK, POLR1B, POLR1G, POLR3B, POLR3E, POP1, POP5, PPA2, PPFIA1, PPFIBP2, PPHLN1, PPIG, PPIL3, PPM1A, PPP1CC, PPP1R18, PPP2R1B, PPP2R3A, PPP2R5E, PPP4R1, PPP4R3A, PPP6R3, PPRC1, PPTC7, PRDM1, PRDM10, PRDM2, PREPL, PRICKLE1, PRICKLE2, PRKAA1, PRKAG1, PRKAG2, PRKAR1A, PRKCA, PRKD3, PRKDC, PRKRA, PROCR, PROM1, PROM2, PRP4K, PRPF38B, PRPF39, PRPF40A, PRPS2, PRRC2C, PRXL2A, PSD3, PSEN1, PSIP1, PSMA3, PSME4, PSPC1, PTBP2, PTER, PTGER4, PTGS1, PTGS2, PTHLH, PTPN1, PTPN11, PTPN12, PTPN13, PTPN21, PTPN3, PTPRF, PTPRK, PTPRZ1, PUM1, PUM2, PUM3, PURA, PURB, PUS3, PWP1, PXDN, PYGL, QKI, QRSL1, QTRT2, RAB12, RAB18, RAB27B, RAB28, RAB3GAP1, RAB3GAP2, RABEP1, RABGAP1, RABGEF1, RABGGTB, RABL6, RAC1, RACGAP1, RAI1, RALGAPA1, RANBP2, RAP1A, RAP2C, RAPGEF2, RAPGEF6, RAPH1, RASA1, RASA2, RASAL2, RASSF6, RBAK, RBBP6, RBBP8, RBL2, RBM14, RBM19, RBM25, RBM26, RBM27, RBM39, RBM4B, RBM5, RBMS1, RBMS2, RBMX, RBPJ, RBPMS, RC3H2, RCBTB1, RCC1, RCCD1, RCHY1, RCOR1, RCOR3, RDH10, RDH11, RECQL, REL, RELCH, REV3L, RFFL, RFTN1, RFX5, RFX7, RFXAP, RHBDF1, RHOJ, RHOQ, RIGI, RIMKLB, RINT1, RIOK3, RIPK2, RLIM, RMND1, RNF141, RNF152, RNF19A, RNF213, RNF44, RNMT, RNPC3, ROCK2, RPA1, RPAP2, RPL17, RPL30, RPL37A, RPRD1A, RPRD1B, RPS24, RPS6, RPS6KB1, RREB1, RRM2, RRP36, RSBN1, RSF1, RSRP1, RUFY2, RUFY3, RUNX1, RUSC1, RXRA, RYBP, S100A2, S100A3, S100A8, S100PBP, S1PR3, SACK1B, SACK1D, SACM1L, SACS, SAMD4A, SAMM50, SAT1, SCAF11, SCAF4, SCAF8, SCD, SCFD1, SCN4B, SCO2, SDAD1, SDCCAG8, SDR16C5, SDR39U1, SEC16A, SEC22C, SEC23A, SEC23IP, SEC24A, SEC24B, SEC61A2, SECISBP2, SEH1L, SELENOI, SEMA4B, SEMA4F, SEMA6A, SENP6, SERBP1, SERPINB1, SERPINB2, SESN3, SESTD1, SETBP1, SETD2, SETD4, SETX, SF1, SF3B1, SF3B3, SFPQ, SFSWAP, SFT2D2, SFXN1, SGMS1, SH3TC1, SH3TC2, SHLD2, SHPRH, SHQ1, SHROOM3, SHTN1, SIPA1L1, SIRAL2, SIRT1, SKI, SKIC3, SKIC8, SKIL, SLAIN2, SLBP, SLC12A2, SLC12A6, SLC15A4, SLC16A1, SLC18A2, SLC18B1, SLC20A1, SLC22A23, SLC25A13, SLC25A24, SLC25A27, SLC25A36, SLC25A37, SLC25A40, SLC26A2, SLC2A1, SLC2A6, SLC30A5, SLC30A7, SLC30A9, SLC34A2, SLC37A3, SLC39A10, SLC39A8, SLC43A3, SLC44A1, SLC4A11, SLC4A7, SLC5A6, SLC6A14, SLC6A6, SLC71A2, SLC7A6, SLC7A8, SLC9A6, SLCO3A1, SLK, SLMAP, SLTM, SMAD1, SMAD4, SMAD5, SMARCA1, SMARCA4, SMARCA5, SMARCAD1, SMARCC2, SMC1A, SMC2, SMC3, SMC5, SMC6, SMCHD1, SMG1, SMN1, SMOC1, SMTN, SMURF1, SMURF2, SNAP23, SNAPC3, SNRPA1, SNTB2, SNX1, SNX13, SNX4, SNX5, SNX9, SOAT1, SOCS4, SOCS6, SON, SORL1, SOS1, SOX4, SP1, SPAG1, SPAG9, SPART, SPATS2, SPATS2L, SPEN, SPG7, SPIDR, SPPL3, SPRED1, SPRED2, SPTAN1, SPTB, SPTLC2, SQLE, SRD5A1, SREBF1, SREK1, SREK1IP1, SRFBP1, SRPK1, SRPX, SRRM1, SRRT, SRSF1, SRSF10, SRSF11, SRSF6, SRSF7, SS18L1, SSBP1, SSH3, STAG2, STAMBP, STAT1, STEAP4, STK10, STK17A, STK17B, STK25, STK36, STK38L, STOML1, STON2, STRIP1, STRN3, STX12, STX16, STX17, STX6, STXBP3, STXBP5, SUB1, SUGP2, SUGT1, SULT1E1, SUN1, SUPT16H, SUPT7L, SUSD2, SVIL, SYNC, SYNCRIP, SYNE2, SYNJ1, SYNJ2, SYNJ2BP, SYTL2, TAB3, TAF11, TAF15, TAF1D, TAF2, TAF7, TANC1, TANK, TARDBP, TAS2R14, TASOR, TASP1, TBC1D25, TBC1D32, TBC1D4, TBX3, TCERG1, TCF3, TCF4, TCF7L2, TDRP, TENT4B, TEP1, TFAP2A, TFAP2C, TFB1M, TFCP2, TFCP2L1, TGFA, TGFB1I1, THAP2, THAP6, THBS1, THBS2, THEM4, THOC2, THSD1, TIA1, TINF2, TJAP1, TJP2, TLE4, TLK1, TM4SF1, TMCC1, TMED4, TMEM126B, TMEM131L, TMEM14A, TMEM165, TMEM245, TMEM43, TMEM45A, TMEM63A, TMEM64, TMEM69, TMEM80, TMEM87B, TMF1, TMTC1, TNC, TNFAIP3, TNFRSF21, TNKS2, TNPO1, TNRC6A, TNS1, TNS3, TOB2, TOGARAM1, TOM1L1, TOMM70, TOP1, TOP2B, TOPBP1, TP53AIP1, TP63, TPCN1, TPP2, TPR, TRA2A, TRAF3, TRAM2, TRAPPC2, TRAPPC8, TRIB2, TRIM13, TRIM14, TRIM22, TRIM38, TRIM47, TRIM56, TRIP12, TRMT11, TRMT6, TRNT1, TRPM7, TRPS1, TRRAP, TSC22D1, TSC22D2, TSEN2, TSHZ3, TSPAN7, TSPYL4, TTC14, TTC17, TTC23, TTC3, TTC4, TTC9C, TTF2, TUBA1A, TUBA1B, TUBB, TUBB2A, TUBE1, TUG1, TULP4, TUT7, TXLNG, TXNL1, TYMS, U2AF1, U2AF2, U2SURP, UBA3, UBAP2, UBE2D3, UBE2E3, UBE2F, UBE2J1, UBE2N, UBE3A, UBLCP1, UBP1, UBR1, UBR2, UBR3, UBR5, UBXN2A, UCHL5, UEVLD, UGGT1, UGP2, UHRF1, UHRF2, UPF3A, URB1, URB2, URI1, UROS, USO1, USP10, USP11, USP14, USP15, USP31, USP32, USP33, USP34, USP36, USP4, USP42, USP46, USP53, USP54, USP6, USP7, USP8, USP9X, USPL1, UTP18, UTP25, UTP4, UTP6, UVSSA, VAPA, VCAN, VCPKMT, VDAC1, VDR, VEGFA, VEZF1, VEZT, VPS13A, VPS13B, VPS13C, VPS13D, VPS33B, VPS36, VRK2, VSNL1, WAC, WASF1, WASHC2A, WASHC2C, WASHC4, WBP11, WDFY3, WDR19, WDR20, WDR3, WDR33, WDR36, WDR37, WDR55, WDR75, WDR77, WEE1, WIPF2, WNT5A, WSB1, WTAP, WWC1, WWP1, XAF1, XDH, XIAP, XPNPEP1, XPO1, XRCC3, XRCC5, XRN1, YAP1, YEATS2, YTHDC1, YTHDC2, YTHDF3, YY1, ZBED2, ZBED4, ZBTB1, ZBTB11, ZBTB21, ZBTB26, ZBTB33, ZBTB35, ZBTB38, ZBTB47, ZC3H11A, ZC3H12C, ZC3H4, ZCCHC17, ZCCHC2, ZCCHC8, ZDHHC17, ZDHHC21, ZFAND1, ZFX, ZFYVE21, ZHX1, ZKSCAN1, ZMIZ1, ZMPSTE24, ZMYM1, ZMYM2, ZMYM4, ZMYM5, ZMYND8, ZNF117, ZNF138, ZNF142, ZNF148, ZNF189, ZNF195, ZNF202, ZNF207, ZNF217, ZNF24, ZNF274, ZNF275, ZNF281, ZNF292, ZNF3, ZNF300, ZNF354A, ZNF365, ZNF398, ZNF41, ZNF431, ZNF451, ZNF462, ZNF507, ZNF512, ZNF512B, ZNF514, ZNF518A, ZNF529, ZNF532, ZNF561, ZNF573, ZNF585A, ZNF600, ZNF605, ZNF638, ZNF644, ZNF654, ZNF655, ZNF83, ZNF84, ZNF91, ZNG1B, ZRANB1, ZRANB2, ZSWIM6, ZUP1, ZWILCH, ZWINT, ZZZ3
